Paper: PMC4735748
Source: Rummagene, which extracts columns of genes from supplementary tables. Genes are given as human symbols even where the study used another organism, and not in the table's order.

Column: ncomms10023.nxml--Locus_name
Caption: for replication in up to 42,166 additional European ancestry individuals from 15 studies (Supplementary **Table 1**)  The 24 novel SNPs associated with eGFRcrea in European ancestry individualsCACNA1SIGFBP5SKILETV5A1CFKCNQ1DPEP1NFATC1SYPL2SDCCAG8LRP2WNT7ANFKB1ZNF204UNCXKBTBD2RNF32AP5B1TSPAN9PTPROINHBCSIPA1L3TP53INP2BCAS1
Genes (23): KBTBD2 WNT7A TSPAN9 LRP2 SDCCAG8 TP53INP2 NFATC1 CACNA1S NFKB1 SYPL2 INHBC PTPRO KCNQ1 SIPA1L3 A1CF AP5B1 BCAS1 IGFBP5 SKIL RNF32 DPEP1 ETV5 UNCX
